Paper: PMC11841330 (part 2 of 2)
Gene lists read by software from the paper's tables and supplementary files (Rummagene). Names were converted to human gene symbols, whatever the organism studied; row order is not kept.

Column: 12888_2025_6512_MOESM1_ESM.xlsx-GSE38484-DEGs_of_GSE38484
Genes (1596): DOP1B GIT1 MARK2 GUCD1 MTHFR SKIC2 DMC1 RNF40 PCSK7 NIPSNAP1 SCAMP3 POU2F2 AAR2 TRIM28 SDF4 SLC27A1 FAXDC2 PRPF31 PIAS4 CSK TNPO2 SPDYE8 EXTL3 LGALS3BP ARHGAP4 GEMIN4 HSPB1 TUBB4B ERBB2 EFTUD2 TPPP3 CREB1 LIPA GMIP AGO2 MOSPD3 TICAM1 MBD4 BRSK1 IL2RB OAS2 DDOST SRPRA GPBAR1 ACTN1 RBM42 LPCAT1 VARS1 SIRPG EMP3 IPO13 ROPN1B SMC1A ZNF93 TSR2 C8orf34 ZNF385A SULF2 SPIB TANGO2 KLRG1 XPO6 CX3CR1 SAMD14 ZNF296 GCN1 BLZF1 ARRDC2 CFL1 TMEM179B TRAFD1 CRY2 MRPL38 NUAK2 ITGAL TNIP1 FAM110A TSPYL2 SLC44A2 ECH1 ABR GNLY RCSD1 TAGLN2 CD247 FXYD5 TNRC6B GATAD2B FCN1 CD37 ZNF430 RPUSD1 SH3BP5L HMGA1 ALDH3B1 PNPLA7 MORC2 GSE1 CBX4 PRXL2A RFX1 TERF2 PUM1 PRPF19 HYOU1 SLAMF6 ZNF577 ACADVL KLRD1 MARCHF2 PPP1R7 H2BC12 YIF1B BBX RNASET2 PNKD POLDIP3 STAT1 SMARCB1 HNRNPUL1 SGF29 STK24 DAXX CMTM5 SLC10A3 FBXW5 TXLNA MAN2B1 ZNF600 SYTL1 SIGIRR ZBTB20 ABHD14A TRIM38 DENND6B HLA-G CA2 UBN1 SWI5 EIF2B4 MED15 ADAR ATXN10 BAG6 MX1 POLR3H ARRB1 G6PD FBXO31 MED25 MEN1 RNH1 ERF STAT6 MINDY1 PLXNB2 ALG3 NCSTN TNFRSF10B IRF9 MVP SLC16A12 ITPK1 SLC61A1 GOT2 ZYX RNF26 TNFAIP2 SLC15A4 CLDN5 VAMP2 FOXO4 UQCRC1 TTC38 SLC15A3 SLC25A1 GRB2 HCST ABI3 HLA-DRB3 SNTB2 MLEC RPL7L1 WBP11 HSD17B7 PLBD2 MAF1 ACTRT1 FBH1 PIK3CD ZNF341 PCYOX1 POLM CIC LTBP4 ZC3H3 GTF2F1 FMC1 NCOA5 PLEKHO2 SPDYE6 LAT XPNPEP3 USP11 GRWD1 FIG4 CAMK1D WAS CD8A ZNF598 DGKA PLEC FKBP2 SPN FERMT3 KIR2DL4 SELENBP1 TSPOAP1 NUDCD3 LRRFIP1 FCGRT NPIPA1 TIPE1 GNAI2 ATOSB ATG10 SASH3 B4GALT3 TGFBR2 GFUS SPECC1L GATD1 KLF2 STXBP2 SEPTIN6 UBAP2L ADA2 SMAP2 MYL9 OTUD5 TAGLN TMPRSS15 SIPA1L3 DPP9 UTP4 BLOC1S6 ARAF RNF4 ADD1 TRIM51 GBP2 VRK3 CLSPN EXOG APEX2 IRF3 MAFB CLPTM1 THAP7 FBP1 TCEA2 CXXC1 PITPNM1 PRRG4 TBC1D13 STIM1 C11orf68 VPS52 TECPR1 SHKBP1 CDKN1C ELMO1 FNBP1 SUPT5H DTWD2 ACO1 ZNF580 SLITRK1 PRAM1 SHISA5 TNS1 SLC45A3 CDKN1A FURIN TCAF2 PRKCD ORAI1 WDR54 CTSW RRP12 TRIM41 RBM10 MAP4K2 RPUSD3 DGKQ GUCY1A1 MBP FBXO7 BANP RIN3 PUF60 FLAD1 IDH2 SH3BP1 SLC13A3 NRROS TBL1X DHPS DDX56 HCFC1R1 TNFRSF1A KPNA6 PA2G4 ZNF483 NR1H2 FAM53B CNPPD1 MAPK8IP1 PELP1 WBP2 ZMAT3 ZFPM1 LRFN3 IL21R NPRL3 RBPMS2 KLHDC3 CTTN MCM5 ECHS1 ATIC UBA1 UBE3C VPS37B ITPRIP RPUSD2 HLA-A NR1D1 UBE2Z CCAR2 MOB2 LRP10 GMPR ESAM SEPTIN1 GSTM1 KIR3DL1 DCAF7 TRPV2 TRIM13 SMIM24 PTP4A3 GPS2 KIR2DL1 PRF1 DCTN1 NDUFA3 TSPAN9 TBC1D20 PDZD4 RNPS1 FCER2 CALM1 KIR3DL3 RHBDF2 TAPBP MLLT6 TARP CNNM3 TRANK1 LLGL1 BRPF1 PIK3R2 MID1IP1 NOL10 HYKK SLC2A6 ZNF213 AHSA1 EPS15L1 ANKRD33 GANAB FKBP14 RIPOR1 SIGLEC10 PITPNC1 UBL7 CDK4 NOMO1 TREML2 DGCR8 SLC38A10 LY6G6F HIPK2 MFHAS1 RHBDD2 MCMDC2 MYO3B S1PR5 CD248 NRGN TPGS2 RHOC TEF ARL4A OSBPL5 KEL SRRT GNPDA1 ZNF524 FSCN1 KRT1 ANPEP BAP1 DISC1 DAB2 TBCD UCP2 YPEL3 GBA2 ARSD CASTOR1 TCAF1 NPAT MLF2 FBXO6 OS9 GSTM2 GP9 TRPC4AP CST3 MSL3 RPA1 SND1 CACYBP NDRG1 GP1BA ZNF557 MAP1S ARHGAP1 OCEL1 BRD3 TMEM214 LAG3 PVALB DFFA PPRC1 TCF3 PTBP1 ANKRD44 NFKB2 PRR14L DCAKD ARHGEF2 PFKL GTF3C1 ACTB RUNDC3A SLC48A1 NELFCD PRPF8 PRKCB SSBP4 CNN2 ZNF69 GZMM NELFB IL32 CTCF DGAT2 CSRP1 NSUN5 RAB5C ZNFX1 GABPB2 GDPD1 DVL2 CDH23 SIDT2 TAX1BP3 IL2RG DOCK5 APOBEC3F PYCR2 MT1A MCM3 HIVEP3 SSTR2 CHST12 METTL21A PIM1 JADE2 CD151 ZNF652 ITGA2B FCGBP VWCE SFXN4 ADRA1D RNPEP LBH CD82 WNK1 RENBP GPR146 GIPC1 ITGAM SLC35A4 RUFY1 SPRYD3 PLEKHB1 DCXR SPTBN1 GBP4 EPN1 MYOF PKM HELZ2 ERC1 PSMC3 KIF21B CHP1 TMC6 PTPN6 KIR3DL2 FAM174C SH2D2A ASB6 DHX16 P4HB SLC67A1 PTPA CSTF2 SMARCAL1 MVB12B DMAP1 TFIP11 ADGRG5 STRIP2 MAFF PLAAT4 RAB4B SLC9A1 SNCA NFE2L1 PTMS GDPD5 MIDN KLC3 LPAR2 MCM3AP TFAP2A NCOR2 TLN1 CFP GYPC FYN CD3E DEF6 FOXJ2 PLVAP GZMH LCK AGO1 NCKAP5L BCL3 PEX16 RNF167 AATF XRCC2 CTSD TXNIP IRF2BP1 ZGPAT KCNH6 RABGAP1 SEMA4B PHLDB1 CANT1 SH2D5 LRRC26 CREBBP PDLIM1 ATP5F1D MYO1F CES2 RAD9A SNRPB F8A1 PLPPR2 TOMM40 WIPI2 HIF1AN IFITM2 CPA3 PSAP TPM4 LY9 PPP2R5B UBE2O CHCHD10 TAOK2 FKTN CD7 IGF2BP2 CLDN14 NCR3 CSF3R DSCAM LEP GRAP2 OCIAD1 SLC44A4 STX5 ITGB7 CD79A PIGS XRCC1 GALM PLCG1 PARVG ATF5 DPAGT1 XPC PNPLA2 SLC35E1 BABAM2 PTGS1 VPS13B PARP14 AIP CHAMP1 CORO1A SHROOM4 PAF1 SLC4A5 PPP1R18 SIPA1 ATG101 REC8 ODAD4 ST6GAL1 LAT2 PFAS ADIPOR1 HSPA1B CDC25B PNPLA6 LFNG RCE1 YARS1 HBM SMARCA4 BIRC3 MT2A SGSH MAN2B2 CYTH4 GZMB MAP7D1 TOP3A RHBDL2 INPPL1 NDRG3 RHOA CCT7 COPE SARM1 TMEM131 KCTD13 JAM3 PAQR7 TDRD1 CYB5R3 IFITM3 INIP RDH13 CLEC16A PYHIN1 FGFRL1 TOX2 ITGB5 CFAP410 SP110 U2AF1 ZNF827 CABIN1 PARP10 GUSB MAPK3 VPS37C CLN3 KLHDC4 LGALS12 VSIR LCP1 IGSF6 TATDN2 GPAA1 STRN4 SYAP1 CDK2AP2 ZNF668 ST6GALNAC4 PVRIG NAGPA PHF19 ASCC2 MXD4 GPS1 CHST7 HLA-DOA DUSP5 VCL SF3B2 FOXP1 CARMIL2 CARD11 RPS19 IL10 RPL10L NUCLEOLIN ZNF549 CNOT3 PLEKHB2 TSC22D4 WDR74 AARS1 COA8 NCAM1 DYNLRB1 PKN1 B3GAT3 HLA-DRB4 SRRM2 DPEP2 ATXN2 TMBIM1 AHNAK NFATC1 RAD23A MGRN1 GATA1 CD68 NUP93 SH3BGRL3 PARP1 MNT RRBP1 RARA METTL26 SLA2 EDC3 DDX27 SAMD9L FOXK1 YWHAE PRKCH PEMT KIAA0408 RNF19B NAA10 ZNF653 CAPNS1 SMOX UNC13D CFAP418 ADGRG1 DUSP19 FCMR CAMK2N1 ZMIZ1 SIL1 KAT6A RNF123 SBF1 HDGF ZNF212 TGOLN2 RTN1 VCF2 PSMB2 ARHGAP9 BACC1 C5AR1 PCK2 GPKOW DNAJB2 DCLRE1C DBP KMT2B PPM1K ZAP70 KMT2A LAX1 PML DCAF11 PI4KB AP2A1 ETV6 ITGA5 CSF1R MFN2 PTPRA FEM1A HCFC1 ATP6V0A1 PITRM1 SIGLEC5 PLD3 SEMA4D FAM234A CAPZB POLRMT STAT5A DMTN G6PC3 WDR13 ATG2A UBL4A CRISPLD2 TMEM17 TLE3 FAM222B MED16 PDCD7 SAFB2 SEMA6B PPP6R1 PTPN1 FASN SORL1 LY6E SRP68 TUT1 FLII EIF4A3 OGDH CD81 YIPF1 POLR1D SYTL3 RNF44 TSPAN33 TMEM267 NDUFA10 PLIN5 DGCR2 STK10 INAFM1 HNRNPUL2 IP6K1 NOL6 PRR5 SIGMAR1 ABCD1 PTK2B CAPN1 ACD PPP1CA L2HGDH SLC52A2 ATP2A2 NUP62 KANSL1 MEGF10 XPNPEP1 STX4 GAK TPST2 ZNF526 PF4V1 SLC30A3 SPTAN1 PNPT1 SHARPIN GFOD1 ARHGEF1 ACOT7 PIGT SNRPA GMEB1 LYAR MYADM SELENON CHD4 CRAT VPS28 EPB42 IDH3G EP400 ATP13A2 NKG7 SCYL1 FLT3LG PCIF1 SLX1A STUB1 ZKSCAN2 IMMT TAP1 JUND NDUFAF3 ALDOC FBXW4 LMF2 RALGDS GNG5 UPF2 CTSA TRAPPC9 UNC45A MYH9 ERAP2 FAM177A1 THOC5 SMG7 BHLHE40 EPHB6 UPF1 NOP56 ZNF362 SLC5A6 XAB2 LAMP1 GLYR1 ACP4 PTPRC DAGLB HELZ RNF5 RNF10 STIP1 ANXA6 TNRC6A ARHGAP17 MAGT1 CDC42EP4 N4BP2 NECAP2 GAR1 SERTAD1 ERGIC1 CALHM1 DYNLRB2 GHDC PHGDH LMOD3 MICU1 CARNS1 ACTN4 TMEM109 GAB3 AKAP8L FLNA NCOA1 GNB2 TRIOBP AP1B1 TECR ATP1A1 EID2B RAX2 ATP6V0D1 PLA2G2D UBALD1 EIF2AK4 DRG2 CXCL16 CRCP DENR TCF4 ALOX12 HNRNPM NRM STAT3 ADGRE5 OSBP2 ATP6AP1 DHX8 DEFB131A SCRIB SH3KBP1 CXCR3 INPP5D FAM193A GLG1 MYL4 CTDNEP1 ZNF428 MPL C1orf116 AQP10 ITPKB OGFR SRSF4 SF3B4 TGFBR3 XPO5 PLOD3 YBX3 MLH3 NBPF9 PAXX SRC HMBOX1 BCL2L1 TYMP ORMDL3 ARL17A CXCR5 FKBP8 ANKZF1 BTN3A1 DLGAP4 DRAP1 APOBEC3C SMARCD1 CYB561D2 CCDC86 H3C10 CSNK1G2 SF3A2 LAIR2 CCL4L1 REXO1 IL17RD PIGU NFATC3 TNFSF12 SELENOM SLC25A23 CCDC97 KIAA2013 DNM2 INTS11 UNC93B1 NDE1 HAUS7 ESYT1 CALN1 CXCR1 GBF1 DYNC1H1 SP140 SERPING1 RANBP3 LSS PRKD2 SUN2 PACS1 QPRT URGCP CORO1B NKIRAS2 ESPN EXOSC6 ICAM4 MROH8 TRIM26 IFI35 SH2D3C SFMBT2 ACTR1A TIMP2 NAPA CALR PTGDR2 PSMB10 TAF15 EIF3B TPP1 YY1AP1 RAB1B FOXO3 EOMES TPM2 EVL CRIP1 AXIN1 CS SREBF1 S100A10 TMEM158 PSD4 APOBEC3H ANKFY1 ZNF282 GNL3L TMEM94 PCGF1 ZNF562 UBE2L6 PARN HDAC6 VPS39 ERCC5 MYCBP2 VAT1 STRN SAMD4B NAT10 GPI KHSRP DPP3 DENND1C USP49 MAP2K3 WDR46 RAPGEF1 ZNF683 TMEM219 PYGB FZD2 INTS3 ZNF444 ERAL1 STING1 CMKLR2 HNRNPD NPSR1 PPP2R1A SCAP SLC38A5 SETDB1 POLR2A DOK2 FEZ1 UBTF EP300 DPYSL5 NUMA1 NCAPD2 SBK1 ZSWIM4 PLAGL2 ZNF324 MCM8 SSBP3 FCGR3A ITGB2 DHX34 IL18 SYMPK RFTN1 ISLR CCDC102A SBNO2 USP7 TSC22D1 TTYH3 NFKBIB UBXN6 SRM GGA3 TMBIM6 HMOX1 CHMP1A MCOLN1 ASCL2 MAP1LC3A CLIC3 CD300LB RUNX3 TMEM86B SIN3A ANKRD9 CEP131 ENTREP3 CD320 MAPK8IP3 CYP4F22 CD74 FTO ZSWIM8 EIF4G1 KIR2DS5 MED24 TNFSF14 AP2M1 TLE5 PRKCSH ASPSCR1 PPDPF GK2 PDLIM7 PTGDS MRPS2 PIP5K1C KDELR1 RNF24 CACNG6 ILF3 HLA-C CLDND2 CKAP5 HLA-E FAM3A IGLL1 LHPP HEMGN ENO1 GBGT1 MBOAT7 PRRC2A CFLAR MBD6 BANF1 TM9SF1 GALNT6 BTN3A3 MAGED1 YWHAB MX2 HPS1 SNRPC NCALD RNASEH1 TBC1D10B SLX4 KARS1 SLC3A2 TNFRSF13B IL27RA RBCK1 GPA33 WDR6 EXO5 ADCK2 ICAM2 MZB1 CNOT4 PPA2 TREML1 ALDOA RAVER1 CAMK1G HIRIP3 CAPN15 CARM1 NOP2 UBQLN4 TSEN54 EXOSC10 GAA NFIX PIEZO1 PTCRA CDK12 ALAS2 MAPK7 ZMIZ2 TNIK GNAS CTDSP1 PRCC CTSZ ELAPOR1 OSBPL7 SPI1 EIF6 AKR1D1 PRAG1 SCRN1 RASA3 MCOLN2 DCP1A SUMF2 HSP90AB1 BCR GMEB2 SSH1 XRCC6 CD4 UCKL1 KDM6B APBA3 SEMA3E RRAS RASAL3 CDAN1 STK11IP DUS3L DUSP8 GDI1 SDHA ZNF669 MAP4K1 SLC25A37 GSDMB DDX19A TIMP1 SLC35C1 RFXANK PPP1R10 RTL8C MKNK2 EML3 RHOG RAB3IL1 MTA2 AKT1 DBNL RASSF5 SF3B3 FCHO1 ELF4 ZBTB40 IFNAR2 SLC6A8 ILK CHRNA5 INTS15 BCAP31 PTOV1 UGGT1 TBC1D25 PILRA ZBTB4 SAMM50 ADA ZNF319 CD160 TRIM21 ATP2B4 MADD ZNF786 ROGDI SAMD3 WASF2 INTS5 KAT8 SCAF4 GPR68 GRINA ARL16 NOP14 RTF1 PRMT2IP RAP1GAP2 NUCB1 DPF2 SEPTIN5 DDRGK1 ITM2C PLXNA3 MIB2 PSMD1 MATK TMUB1 NFIC ZFHX3 TSC2 TNPO3 TNFSF15 SAFB POLL PBX2 PFKP APOBEC3G SP2 HK1 MBTD1 APBB1IP RNF213 GPC6 COPA GMPPA TNFRSF1B DDX41 CD99L2 CCL5 PEF1 FZD7 CEP19 ZNF672 CD5 PGAP3 MOV10 CRKL SLC1A5 PARVB NFS1 ODF2 FIP1L1 ITFG2 ABCC3 MYO1G ZC3H4 HYPK COL8A2 SEC14L1 CSF2RA SPICE1 WARS1 PNKP ARHGDIA ARK2C CMKLR1 NCKAP1L PFN1 CBLB CD2 HDC AP1M1 BIN1 PTPN7 CTBP1 ACRBP ATG16L2 CD96 TSPAN5 FKBP1A BCL2L12 LDLRAP1 DNA2 RHOF PSME3 ST3GAL1 LYL1 SLC2A1 FMNL1 SPOCK2 GATA2 PHOSPHO1 FCRL6 AHCYL1 PPP2R2B CNDP2 LYPD2 R3HDM4 MICAL1 LSP1 MTA1 MOB3A MYO18A LPIN2 RAC2 SMARCC2 SUPT6H DDX24 GMPPB PLCB2 PATE2 LILRB1 RAB37 D2HGDH VWF MAF AKAP13 KATNB1 HLA-DPA1 CYFIP2 ACLY CLIP2 L3MBTL2 RALY USP5 AP3D1 PSTPIP1 GPSM3 LITAF BCL9L ATP2A3 DECR1 CTNNBL1 PPM1G TESK1 CD27 SNX8 SULT1A1 ACTA2 ARAP1 URM1 ERCC1 CD40LG CRELD2 OTUB1 NRDE2 MGAT1 ITGAX RBM38 NPIPB3 PTAFR HPS6 MOGS ZRSR2 DIAPH1 ALPP GRN TDP1 SYVN1 PPP1R16B RPRD2 TM9SF4 DDX39B CNPY3 PEX14 IL18BP PDSS2 RNF31 ADRM1 CD6 TBC1D17 RINL P2RY8 MUC6 PLEKHF1 DHX30 TMEM39B TRAPPC1 MFSD11 CORO7 INTS4 RANGAP1 BUD23 NXF1 MBNL3 SIN3B U2AF2 WDR82 CYC1 HLA-B POU2AF1 SIK3 MAP3K11 P2RX1 LPCAT3 LGALS9 COMMD4 ABCF1 NUDC SEC16A ZNF682 JUP BLK PCNX3 INTS9 SLC6A12 VDAC1 DNMT1 MSN ASMTL GALNT3 HCAR3 NCOA6 HLX EVI5L AHR FHL3 CDK11A PIP4K2A DDX51 NOMO2 ABL1 H1-10 MAST3 GNG7 RERE EXOC7 HGS CENPT GSN SEC24C BSG SERPINA1 PAFAH2 STK40 TAB1 ZNF264 CLSTN1 DEDD2 IRF7 CTDSPL MED12 TMEM207 TBC1D9B THOC2 PRKX TGM2 SETD1A DENND2D UBIAD1 LRBA N4BP1 ARCN1 TUBA1B SEMA4A ATG9A E2F4 TACC3 CHD8 ZNF394 BOP1 TADA3 AKNA

Column: 12888_2025_6512_MOESM1_ESM.xlsx-GSE38484-Unnamed_1
Genes (1551): DPYD ANKRD10 PUM2 STRN3 PNRC2 UBE2V2 APH1B HNRNPH3 ST13 RAP1B TIA1 BTG1 ZBTB34 SAMSN1 MALT1 BPI HENMT1 FBXO28 KYNU PTTG1IP BAZ1A SAR1A KLHL9 NAP1L1 HELQ ING1 STXBP3 LANCL1 FAM89A MRPL35 ATP5IF1 SLC30A7 KYAT3 RTRAF SSR2 ANKRD12 PPP3CA ORM2 MICU2 KPNA3 SON ARFGEF1 SSR1 CRYZ GOLPH3 OSBPL11 RPS6 ST3GAL6 GMFB AIM2 SNRPD2 RBX1 BEX1 SLK CCNDBP1 UFM1 GPR160 ARFIP1 CGGBP1 RPS15A HDAC2 ATP6V1G1 MTF2 HNRNPC UGDH IFNGR1 TCN1 PURB RGL1 PTPN11 SLC9A6 ARPP19 SMPDL3A SCOC TRAM1 ACBD3 SAR1B PHF5A STXBP5 COX17 ZFP90 STAU2 ATP5MG COMMD3 MRPL13 LYSMD2 RRAGB SRPK1 VPS13A LSM1 CHM XRN1 GRSF1 CCSER2 ZC3H15 LSM10 KBTBD11 TRIM33 CDC40 GMCL1 CHURC1 HMGN1 MTX2 SNX13 RRAS2 CMPK1 RETREG1 NUDT21 CD48 EXOC1 S100A12 SLC40A1 ZNF613 F5 TMX1 SRSF7 HEBP2 LAMTOR5 NOC3L ZNF26 NMRK1 SARNP MRPS25 H2AC6 ZNF480 SIAH1 MAGOH SERINC1 ZNF439 SUMO2 CDC42SE2 VPS29 MRPL22 ATP5MJ VNN2 CBFB AGGF1 EMC6 PLBD1 PRCP CLIC1 ENOPH1 NCK1 ORM1 MTRR VPS26A FTH1 IAH1 ELF2 PRKAA1 TMEM41B RPS29 FOXN2 RAP2A PPP1R2 THEMIS TMEM243 LTN1 RGS18 ZNF25 KRCC1 DARS1 SRP9 OGA HMGCR FHIP2A RAB11FIP2 SRSF9 PRKAB2 CANX LYPLAL1 CBX3 GCA H2AZ1 RPL17 MILR1 TMEM33 BMI1 VPS36 ATAD1 NPTN VCAN FYTTD1 TMEM123 IGBP1 NDUFB3 RYK ZUP1 FGL2 ANKRA2 ECHDC1 TMEM14B TMEM59 PASK H3-3B RPS6KB1 RETN CCP110 TMBIM4 TRIM22 CTSS IL7R MRPL15 RPL12 ZNF281 KANSL2 ZBED5 NME8 PJA2 SPTSSA CPNE3 ARG1 AASDHPPT NCOA4 CCNC ZDHHC17 BCLAF1 UPF3A UXT RAB5IF ALG13 BTLA PRP4K DUT SLIRP EEF1A1 ZDHHC6 CUL5 ELF1 CGRRF1 MIER1 LPAR6 BLOC1S5 NAPB FAM117B RPL27 EFHC2 AZIN1 SUZ12 MTREX TMCO1 SH3GLB1 ASGR2 MORF4L2 SEC23IP ELMOD2 AP5M1 SKIC8 MGST3 DENND1B NSMCE4A KBTBD8 METAP2 CNOT7 PPWD1 HAL CD3D XPO1 CYP4V2 CREB5 SYF2 SRSF2 SLC35B3 TLR10 NDUFS4 PPP1CB PURA DCUN1D5 DEFA4 MIS12 DCP2 PPP2R5A TM9SF2 ENY2 RPS13 SMS WBP4 IKBIP NIPSNAP2 MRPS21 POLE4 MTHFS NBN SREK1 G3BP2 ETFA PGAM4 AKAP17A CUTC SMARCA5 ADD3 PPP1R12A CFAP68 SLC35A1 SUCLA2 WDR44 ATF4 UBE2N TBL1XR1 GLTP BKGD CHST13 QPCT SS18 UBR5 CYLD OSER1 ZZZ3 IL18R1 GNL3 CERS5 MRPS28 CERT1 TXNDC9 PID1 DCK ARRDC3 SUCLG2 NSA2 ZNF518A SLU7 AK3 DYNLT2B PSIP1 TAF2 RBP7 SNRPF PDE4D CYBRD1 DEFA1 XYLT1 SMIM14 PSMA6 TMEM71 FKBP5 CLDND1 CXCL8 COBLL1 TXNDC12 RSL24D1 PAPOLA N4BP2L1 DENND10 GOLT1B DMAC1 GNPAT RIPK2 TNFAIP8 TFAM TMA7 RPL36AL TXNRD1 TXN ARL6IP5 STX8 PRKAG2 BTAF1 SACM1L TRAK2 TLR6 DSE GOLGA7 STK3 TAGAP DPY30 KLHDC2 CLEC7A SLC35A5 STX7 USP1 GEMIN6 ZNHIT3 GTF2E2 PRNP TPD52L2 PPP6R3 OSBPL9 RPL15 PPP4R1 S1PR3 HMGN4 RPS5 PIK3CG ZC3HAV1 SENP7 TBCA NOL8 MKRN2 COMMD8 NDUFA12 HSD17B12 RBM17 ZNF654 SPPL2A SP3 MPC1 IDH1 TMED10 SELENOT H4C3 MS4A6A PAN3 MSMO1 VBP1 RAB22A MRPL3 CYRIB RBM7 CHMP5 EIF4G2 ZNF700 WDR7 RPS6KA5 GASK1B TM2D3 NIP7 XPR1 GON7 CEP135 CCNG1 PPIAL4A ATG4C CMTM6 CD47 CNEP1R1 TBC1D15 ERH HAT1 ASF1A PLRG1 DDX21 MYB KLHL8 MPC2 SMCHD1 RPL27A FGFR1OP2 CHMP3 UBA6 NRG1 GPR183 FAU TMEM106B LMNB1 SKAP2 PRDM1 SNX3 HSPE1 IRAK4 MXD1 ZNF302 SLTM SCAMP1 TSC22D3 ZNF22 TFB2M NDUFB5 GGPS1 TICAM2 BTBD10 GTF2F2 APPBP2 TRMT13 LAMP2 TBC1D9 IRF2BP2 ZEB2 AP1S2 TRA2B C6orf62 RPS27 ATP6V1D MYLIP DENR ARL6IP6 ASNSD1 MRFAP1 CAB39 ACP1 H2AC18 RAB32 TMED5 PROK2 UBLCP1 TBK1 UPF2 TDG NARS1 SEC11A PTGS2 NDUFA1 POGLUT1 MKKS ADSL RNF13 PDCD4 MCL1 SLC22A4 EEF1D USP16 WAC GSKIP HSDL2 MTX3 PRELID3B RWDD4 RORA MRFAP1L1 ATG3 TNFSF10 HPSE COP1 PPP2R3C DPM1 BRK1 LUC7L3 PHF20L1 UBP1 UBE2E1 MCEMP1 LMBR1 MYNN RNFT1 AGTPBP1 TMEM70 TMED2 GALNT1 PCMTD2 LSM7 AP3M1 NDUFS5 P2RY13 C1orf52 MIS18BP1 DNAJC15 CD28 BIRC3 MATR3 PSMD6 MPZL2 ATP8B4 FEZ2 TNPO1 XRCC5 NABP1 SLC36A4 SLC71A2 MARCHF6 YTHDF3 SNRNP27 NUFIP2 STX16 PSMA2 MCTP1 SH3BGRL CD24 HERC4 ERGIC2 CCR2 COPS4 BUB3 KLHL5 ZNF586 CDKN2AIP DCTN6 STT3B NENF SIRT1 PLA2G7 FBXO30 AKR1C3 FUCA1 UQCRH NFKBIZ RPL13A CLEC4A RB1CC1 PDCD2 PPM1B ZSWIM6 NFE2L2 MED4 CYSLTR1 SS18L2 MKLN1 SLC4A7 ARL8B STAG1 ARMC10 PRRC1 TLR4 SULT1B1 NSMAF CARD16 TGFBR2 CMTR2 LMBRD1 RPL5 CLEC12A ARID4A HNMT RPL35A GDI2 CNIH4 SMIM19 SEC22B LEMD3 OMA1 DESI2 MINDY3 HPRT1 SLMAP COX7C DPH3 EEF1G CD58 AKAP11 ACAP2 MGAT4A HEXB STK17B SERP1 RAB5A MGST1 GIMAP2 UBXN4 RNF7 RRAGD ZFR UBE2D3 SLC22A15 PGGT1B GNAI3 NUCB2 RECQL DDX1 MICOS13 PMPCB DYNLT1 JTB DCUN1D1 DDX5 EIF3E SLFN11 BID ITGAE KDM5D PABIR2 FBXL3 TLE4 IRS2 TOMM20 GPD1L OGFRL1 PUM1 SNX4 FNIP1 CYSTM1 CYBB RASA1 P4HA1 NUP54 FAM8A1 PDCD10 DEGS1 KLHL2 UBE2Q2 GZMA PPIG ZMPSTE24 ABCB10 SEC24B RBM12B STK26 RPL24 PSMA3 PAIP2 NAA38 RPSA YPEL2 IFT25 GSTO1 S100A8 DNAJC10 RNASE2 RAP2C DEFA3 BTF3L4 RP2 JMJD1C CLINT1 RNGTT TLR2 SELENOK H2AC25 SFT2D1 TMEM167B TOMM5 EBAG9 PRICKLE4 ZBTB33 LRRK2 DR1 IL18RAP ECHDC3 C5orf15 BLOC1S6 MARCHF7 MAP3K7 PSMC6 PPA1 CD302 PRKRA NARF TMX3 C19orf12 AKAP7 CLEC4D SAMD9 DNAJB9 HSBP1 MRPL50 CNPY2 PSMA4 IGFBP7 ATP11C MORF4L1 ANAPC10 GNA13 SERPINB1 SERBP1 RPL23 TMEM97 RNASEL UBE2J1 CPNE8 PRDX3 ACTR6 BIRC2 CHD7 MRPL21 CLK1 RNF14 RNF144B STX2 PDK4 NSF THBS1 JKAMP CNIH1 HK2 RTN2 SUB1 IFI16 CRLF3 TM6SF1 SLC39A10 COA5 STYX FUBP3 INSIG1 CHD9 ADO EPS15 DPH5 ZFAND1 CARD8 TEX30 PTPN22 CUL4A UBE2K RPLP0 RSBN1L API5 RCN2 CEACAM6 MBNL1 RIOK2 RNF138 LYRM1 FAM13B SNRPG NT5DC1 STARD3NL MCTP2 SMC4 RPL26 LXN DUSP12 SMIM26 PSMB1 RPL22 SF3B1 CNBP VCPIP1 CRADD FAR1 VAMP8 TPT1 HTR2A ENTPD1 LEPROTL1 OLR1 CAT CDV3 GPBP1 ZCCHC7 RPS10 IL10RB ZNF644 ITM2A AHCTF1 ARHGAP19 MGAT2 RTN3 RPL41 RBM25 ADAM10 RNASE4 NMD3 RAB27A RPS4Y1 TTC32 ANAPC4 DEFA1B ABI1 RPS14 TLR8 PCNX4 HSD17B11 UPP1 USP42 TCF12 GLO1 NFXL1 ZNF451 ANXA1 TXNDC17 RBM15 MEX3C TP53INP1 NECAP1 MAP3K1 CDC50A C1GALT1C1 NBPF3 CKLF TRIM13 AMY2A PIK3AP1 TC2N REEP5 PAPSS1 SF3B6 LARP4 PPP2R5E LMBRD2 COA1 PPP4R3B RPLP1 SH2D1A CKS2 KIF20B UBE3A GABARAPL2 SLPI ATP6V1A WDR26 SLC25A46 WBP1L RAB3IP OAT RAB33B RPRD1A RMI1 RPS27L MSANTD4 LY86 FAM111A EIF3M SENP6 DCTN4 MCEE GALNT4 RSRP1 NSL1 VMA21 RPL10A ANG GPCPD1 TMED7 RPL6 NIFK EVI2A ATP5PB RDH14 YOD1 HIKESHI RPS18 ZRANB2 SYPL1 LYST THAP12 PNPLA8 NAIP CNOT8 SCYL2 LY96 KCTD12 PCMT1 ARL5A RCBTB2 SRP14 MTO1 MTDH FAM107B CLK4 PELI2 SDHAF3 FAM76B FRS2 PTEN KCNJ2 PDE4B RNF141 SHOC2 SEPHS1 TOMM70 TMEM181 CD93 SMG1 MRPS18C CRYZL1 CEP63 CSE1L ATP5ME DDX18 CYP2R1 ZNF721 LGALS8 CREBRF STARD7 TMEM50B RPS4Y2 SOCS4 RNF149 PTGER2 HINT1 PCF11 LILRA5 HSP90AA1 CLNS1A IVNS1ABP TBC1D4 MYL6 PCNP HOOK3 ANXA3 LIPT1 TAF7 OLFM4 OPTN FOLR3 HACD3 OGT SMC3 PGK1 TMEM245 FBXL5 IRAK3 RPL9 FBXO8 RO60 CSF2RA NR3C1 PARK7 CILK1 UQCRHL UBQLN1 WDFY1 FCER1A EPB41L3 PAXBP1 PLEKHA1 MS4A3 ACSL4 POLR2C YPEL5 CMC2 SEC62 MARCHF9 SETD3 RPS3A DSC2 ZNG1E UQCRQ APIP INSIG2 USO1 PI4K2B KLRB1 THAP1 TMEM230 MRPL33 ABCE1 SPAG9 PAG1 PIGY MEMO1 COX7B PPP3CB TNFSF13B ITPR1 ARL2BP MAPK6 MTARC1 PHIP VEZF1 NAA20 ACADM ELANE PRMT6 CTSO ARL6IP1 WASL ZBTB14 STX6 HSPA14 AZU1 FYB1 PPP2CA PRPS2 N4BP2L2 MFSD1 IFRD1 SP4 CCNT2 WASHC3 COQ2 TMEM216 MRPS31 NUP42 GLIPR1 TOR1A NME1 CRTAP TMEM87A SNRK MTMR9 TMEM256 YIPF4 CD52 TTC13 MRPL11 RPL30 PGRMC2 CHD1 TRAPPC8 CLIC4 JAK2 MAT2A SPOPL COMMD6 DDT SRGN ASGR1 SNX10 MTMR6 MTHFD2 PPA2 LCOR METTL5 CLN5 BEX2 EIF2A DRAM2 OSBPL8 MDH1 TMEM126B VMP1 MON2 PSMC2 FBXO4 EEF1B2 ARV1 CAPZA2 CEBPZ ST8SIA4 LYZ HNRNPH2 ETFRF1 GRPEL2 NDUFAF7 DORIP1 MIOS EEF1E1 GALC CTSH RBM12 ZMYND11 CPD COQ5 CCDC6 HNRNPK ATP11B BCL11A CSNK1A1 COX6A1 SRSF6 UBL3 NKTR GLRX SHTN1 FEM1C DNAJA2 RPS20 NIF3L1 DDX50 ZNF33B RPL31 BORCS7 OSTM1 TIPARP TRAPPC6B RPL3 MRPL36 AGA SDHD ETS2 ARK2N ACTR2 MTPN LSM5 RPL35 DEK LRIG1 NBPF11 RPS24 EIF4A2 PRKAR1A CCDC117 FBXW7 NAA16 AP3S1 ERO1A PTBP3 ATP5PF TPRKB GHITM HIF1A BAZ2B SLC38A2 ALG5 MED7 ANKRD49 MTMR11 ZMYM2 HMGB1 BST1 KLRF1 MBP KPNA4 DNAJA1 AGL PIGF NUP214 SPAST ATOSA DNAJB14 RNF19A SLC66A3 RPS9 RAB8B MFF NIN RPAIN TAX1BP1 ADSS2 KBTBD7 PRPF38B TGFA TRAT1 PDE12 TMEM42 DIP2B GABPA LRRN3 TRIP12 HLTF S100P NT5C3A COQ10B TP53RK CRK LSM14A NME1-NME2 SLC37A3 ZFYVE16 EXOC6 ARLN C2CD5 TSPO FKBP3 UBE4A RBIS MITD1 WAPL RESF1 TSNAX ARPC5 IMPA1 CD69 KRAS LAMTOR3 ZNF816 THUMPD1 RAB27B TMEM14C LDHA RHOT1 COPS8 RPL34 ABCA1 ZNF83 MRPL32 FAM120A STX3 FNDC3A TMEM126A NDFIP1 CRIPT PTBP2 TENT2 TMEM209 HECA RPL39 TANK ICOS ATP6V0E1 SGK3 THOC7 HDAC4 DHX15 DDIT3 HNRNPH1 PRKDC IPO11 WIPF1 ATP5PO BMPR2 VAV3 IFIT5 ZNF548 ELOVL5 IQGAP1 SMAD5 ZNF800 TMEM165 NEK7 CHUK ATP5F1C DOCK8 HACD2 SNX2 PIP4P2 PEX2 HDDC2 EVI2B CCDC14 MEGF9 CLIP1 CISD1 ACTL6A SKP1 SMNDC1 TLK1 CCZ1B RPL21 CALML4 CD44 RTN4 CUL4B MYL12B RLIG1 EFR3A HNRNPA2B1 LPGAT1 PNISR PFDN5 ASAP1 CAPZA1 PCMTD1 CREG1 NOP10 MAT2B TOR1AIP1 ARGLU1 POLR1D PDS5B TFRC MANF ZNF831 ZMYM1 UGP2 ARL14EP DERL1 SNX14 CKAP4 ZMAT3 RAD21 ZFAND5 RCOR3 MBNL2 FBXO33 RABGGTB KLF9 COMMD10 CEBPG COX16 RABEP1 ZNF20 PSMD10 PELI1 NUMB HP POLB RWDD1 CR1 DCUN1D4 MMGT1 WTAP CEP20 MRPS33 PTRH2 MED28 MMADHC CAMLG ANAPC13 PIGA GAPT OXR1 CAMP HECTD1 SMAD4 PPIL3 BNIP3L AIF1 GMFG POC1B RPL4 KLHL12 EMG1 RNF38 MCUB UBASH3B CEPT1 CCNG2 SLC44A1 HAPSTR1 GPR180 ANGEL2 LARP7 SELENOS RAB31 UBL5 TM2D1 GNG2 NCBP2 TBCC C9orf72 CKS1B TMEM60 SNX5 SNX16 C12orf57 SLA CASP3 PSMB7 CWF19L2 DERA GOLM2 CEP85L DBI LSM3 PPP1CC BTNL8 STAG2 TOMM7 DOCK11 OSGIN2 B2M TMX4 MED23 CYB5R4 SCPEP1 EDEM3 E2F3 PTGER4 CD36 ATP6V0A2 HMGB2 SRSF1 CIAO2A ORMDL1 UHMK1 VPS4B UBE2A USP15 CCT2 RNF145 CDKN1B CCPG1 PARP9 KTN1 AZI2 ENSA FBXO11 MAPK14 USP38 ZNF514 UNC50 SRP72 BNIP2 PRMT3 PKIA CLEC2B PTPN12 AKIRIN1 LYRM2 FXR1 DLD TRIB1 PDIK1L VPS37A PPM1A TVP23B IRF8 MED20 DRAM1 ALCAM USP9X RIF1 ERLEC1 NSMCE2 OSTC ANKRD46 RAB6A RPL7 L3MBTL3 TMF1 GMPR2 GLUD1 FNBP4 TSC22D2 EIF4E3 RAB10 NCOA7 ZNF277 NRIP1 CHMP2B ACAT1 CRBN SLC30A9 RPL26L1 SPTLC1 PARL CHSY1 TMSB4X ZNF627 JAZF1 VCPKMT PPCS ITGB1 CALM2 RSBN1 TNFAIP6 CYP1B1 COPB1 DPY19L1 CMAS FOXO1 MRPS22 DDX3X RPS21 EIF1AY PPM1D TWSG1 RIOK3 GTF2E1 NDUFB2 RALA SRSF3 COPS5 WDR36 DYNLT3 PGM2 ACTR3 VAMP7 CASP1 RPE ZFAND6 RAB21 CTSG ATG5 ABHD10 CCDC90B PTGES3 CSNK1G3 SAT1 VNN1 COXFA4 RPS17 TCEAL8 RPA3 NAB1 CBR4 ZNF217 GYG1 RPL11 WWP1 COX7A2 PAK2 TTC19 GNG10 CPVL GTF2H5 MOB4 IQGAP2 GPR65 LRRC8B RBM47 TSEN15 ARHGAP15 CRLS1 METTL25 ATG12 DYRK1A RPS23 CEACAM8 RGS19 NACC2 SLC39A8 NHLRC3 RAB11A ZBTB21 HIGD1A CCDC25 AQP9 DYNC1LI2 ZNF189 RHOQ

Column: 12888_2025_6512_MOESM1_ESM.xlsx-DEGs_of_intersection-Intersection_DEGs_of_GSE27383_GSE38481_GSE38484
Genes (31): FKBP2 TFIP11 HCST SIGIRR BANF1 IRF9 SERTAD1 FBXO31 PML MAF ODF2 LAIR2 PSMB2 PYHIN1 RHBDF2 PLAAT4 CD81 MEN1 BCR VRK3 DOK2 FEZ1 RASA3 JADE2 DUS3L RHOF TAF15 SBF1 CASTOR1 CD247 ICAM2

Column: 12888_2025_6512_MOESM1_ESM.xlsx-DEGs_of_intersection-Unnamed_1
Genes (24): ENTPD1 PDCD4 ACTR3 BIRC3 TLR10 MCL1 CTSS DARS1 PPA2 RBM47 NFKBIZ HAPSTR1 CHD9 NUFIP2 CUL4B WDR26 VCAN TTC32 TRIB1 ELF2 MBNL1 LAMP2 UBE2J1 AQP9
